Paper: PMC5511775
Source: Rummagene, which extracts columns of genes from supplementary tables. Genes are given as human symbols even where the study used another organism, and not in the table's order.

Column: v1.xml-Table_4-Gene
Genes (16): CDKAL1 CEP295 PDCD2 SSTR4 ASB1 TAFA2 PNPLA3 DEPDC5 GREB1 GADD45G TRPC4 RNF213 EN1 AHR FNBP1 TSFM
